Paper: PMC9016707
Source: Rummagene, which extracts columns of genes from supplementary tables. Genes are given as human symbols even where the study used another organism, and not in the table's order.

Column: cb2c00006.nxml--gene_name
Caption: from validation studies supported a gene could be a potential target for liver fibrosis (**Table 2**)  Summary Table of Hit Confirmation and Validation Test ResultsageneTPM1PSMC2VCPMETAP1HMGCRSCFD1TRAPPC11TMED10MDM2ATP6V0D1
Genes (37): ADNP, ATP6V0D1, BCL2L1, CHD2, CHD4, DNAJA2, GSPT1, HMGCR, MDM2, METAP1, MRGBP, NAA15, NARS1, PABPN1, PAFAH1B1, PSMA4, PSMB7, PSMC2, PSMC5, PSMD2, PSMD7, SCFD1, SF3B1, SFPQ, SIAH1, SMAD4, SMU1, SRF, TADA3, TGFBR1, TMED10, TNNT2, TNPO1, TPM1, TRAPPC11, UBA2, VCP

Column: cb2c00006.nxml--Unnamed_0
Genes (10): ATP6V0D1, HMGCR, MDM2, METAP1, PSMC2, SCFD1, TMED10, TPM1, TRAPPC11, VCP
